Paper: PMC10339805
Source: Rummagene, which extracts columns of genes from supplementary tables. Genes are given as human symbols even where the study used another organism, and not in the table's order.

Column: Table_2.xlsx-Sheet1-Receptors
Caption: TARGET-OS dataset by the “spearman” method, all ICP and ligand genes are shown in **Table S2**  Click here for additional data file
Genes (20): TIGIT CTLA4 CD226 CD200R1 ICOS CD27 CD96 CD47 CD48 NCR3 TNFRSF14 CD40 TNFRSF4 TNFRSF18 HAVCR2 TNFRSF9 CD28 PLK4 PDCD1 PLK1

Column: Table_2.xlsx-Sheet1-Ligands
Caption: TARGET-OS dataset by the “spearman” method, all ICP and ligand genes are shown in **Table S2**  Click here for additional data file
Genes (18): CD274 PDCD1LG2 CD160 CD200 TNFRSF18 BTLA ICOSLG CD244 CD40LG LGALS9 TNFSF14 CD86 PVR CD80 TNFSF9 CD70 TNFRSF4 BAG6
